Paper: PMC6597610 (part 1 of 2)
Gene lists read by software from the paper's tables and supplementary files (Rummagene). Names were converted to human gene symbols, whatever the organism studied; row order is not kept.

Column: 41467_2019_10861_MOESM16_ESM.xlsx-Supplementary_Data_14-Unnamed_2
Caption: TAGLN+/MYH11+/MCAM+ vSMC/P showing distinct expression profiles (Fig. 5e, f, Supplementary Fig. 10b, Supplementary Data **14**)  Supplementary Data 14
Genes (143): AHNAK, ITGA8, RPS19, NAV2, ZEB2, DGKG, TMTC1, PPARG, DAAM2, COL4A4, MYH11, TRPM3, SPTBN1, SAMD12, MTSS1, DGKB, GAS2, SOX6, ENG, NRXN3, SPOCK1, GRID2, CCN1, MEF2C, TCF4, HPSE2, TIMP3, ZFHX3, PDZRN4, MAML3, SPARCL1, FOS, PRKCA, SLIT3, CDH13, ACTA2, ADGRL3, SOD2, PIEZO2, NTRK3, SLCO3A1, DSTN, RCAN2, PRKG1, RBMS3, ROBO1, MCAM, KALRN, GATA3, ITGB6, AQP1, SLC8A1, FOSB, EFNA5, HSPA1B, DOCK8, CPM, KCNAB1, MGP, PPP1R12B, SPARC, NHS, UTRN, DAPK2, HSPA1A, PKHD1, PDE7B, SYNE1, PDE1A, ALDOB, ATF3, SDK1, ROCK2, PPP1R12A, PCDH9, ARHGEF7, HSPB1, FLNA, DNAJB1, MYO1E, PTPN13, DMD, NRG3, C7, CACNB2, HSP90AA1, IL1RAPL1, FRY, EPB41L2, NEGR1, LMO7, UNC5C, PPP2R3A, MAML2, CA12, CACNA1C, POSTN, AKAP6, GPX3, HSPH1, TSC22D1, DOCK4, HSP90B1, CTNNA3, SPP1, NR4A1, GPC6, ADIRF, MECOM, IL18R1, PLCL1, ITGA11, PDE3A, TSHZ2, HLA-E, NLGN1, RPL13, NEK7, RPS8, RPLP0, IL6ST, NBEA, TBX2, RPLP1, EMCN, DCN, AGTR1, EPAS1, ADGRF5, PIP5K1B, EBF1, B2M, ARHGAP6, MYH9, RAPH1, ETS1, KAZN, CDC42BPA, TAGLN, RGS6, PHTF2, PDGFRB, BICC1

Column: 41467_2019_10861_MOESM11_ESM.xlsx-Supplementary_Data_9-Unnamed_2
Caption: expression progressing between the different nephron segments (Fig. 3a, Supplementary Figs. 7−8, Supplementary Data **9**)  Supplementary Data 9
Genes (107): G0S2, RPS5, NLGN1, ACTG1, SERPINA1, TINAG, ACSM2B, RPL7, SLC13A3, RPS2, RPS18, FHIT, ADAMTS1, SLC4A4, ENO1, SLC17A1, MT2A, TXNIP, RPL19, PLG, CUBN, GDF15, TGM2, SLC12A1, ESRRG, DPYS, S100A10, RPS23, WNK1, SAT1, CD24, PDE4D, S100A6, IFITM3, ZNF804B, AFM, GLYAT, CCSER1, RPS16, RPS27A, DACH1, FTH1, RPS6, KCNIP4, EMP1, RPL10, SPP1, ENPEP, SLC13A1, RPLP0, KCNJ15, TRPM6, RANBP3L, SLPI, MME, LDHA, ALDOB, ATP1A1, ITGB6, SLC8A1, PLCB1, TRPM3, SLC12A3, SLC2A9, UMOD, SORCS1, RPS4X, RHOBTB3, SLC5A12, B2M, PTH1R, SLC16A9, GPC5, CLCNKB, ACSM2A, KNG1, TMEM52B, CACNA2D3, PDZD2, RPL3, LRP2, MECOM, NR3C2, RASD1, PDE1A, H3-3B, PCDH9, CASR, CD59, GSTP1, TCIM, EEF1A1, RPL13A, EFNA5, ERBB4, RPL13, RHEX, GAPDH, RPS19, TPT1, GP2, CIB1, LRMDA, SCN2A, EGF, RPLP1, SOD2

Column: 41467_2019_10861_MOESM11_ESM.xlsx-Supplementary_Data_9-Unnamed_7
Caption: expression progressing between the different nephron segments (Fig. 3a, Supplementary Figs. 7−8, Supplementary Data **9**)  Supplementary Data 9
Genes (206): LGALS3, EIF1, SOD2, KITLG, HSPD1, RPS2, TTC28, ARHGAP6, SLC26A7, AQP3, DUSP1, TRPM7, ALDH1A2, PTH2R, CACNB4, AKR1C1, MYO1E, CD24, ESYT2, FOSB, EMP1, FSTL4, CPM, KRT19, AQP2, EEF1A1, ADAMTS1, HSD11B2, KIT, SLIT2, PAPPA, FTL, IMMP2L, CCDC178, IGFBP7, WNK1, ARHGEF3, SLC8A1, KCNIP4, NHS, BICC1, CDH16, CALD1, FKBP5, RPS27A, CLNK, RPLP0, SLC12A3, KANK1, FMN1, ITM2B, ID1, ITGB6, RHEX, SNTB1, BNC2, CADPS2, RPS3A, SDK1, PLCB1, FGF13, LITAF, SLC25A25, RPL13A, CNNM2, GPX3, RPL7, HMGCS1, TMEM213, TRPM3, RPL19, RGS6, AKR1D1, SLC4A1, CACNB2, ATF3, PSAP, DLG2, FTH1, SHOC1, PDE4D, ADAMTSL1, COL4A5, RPS8, LRP1B, GALNT17, DACH1, HS6ST3, KSR2, TRPM6, TOX, KLF6, SLC12A1, SERPINA1, HSP90AA1, ABTB2, ADAMTS17, GDF15, RPS14, RPS4X, RALYL, GPC5, RPS18, MAGI1, CRYAB, NR4A1, RPL10, UMOD, BMPR1B, NRP1, ERBB4, DMRT2, C12orf75, CALB1, EGF, FOS, SQSTM1, ZBTB16, ARL15, EPS8, ENO1, H3-3B, ADGRF5, SCN2A, SLC13A1, TPT1, AIF1L, CTSH, PLCL2, S100A6, GPC6, FXYD4, GSTP1, FOXI1, HSPH1, PRDX1, ATP1B3, ACSM2A, ACSM2B, PDE10A, PDK4, ST6GAL1, SLC5A12, TXNIP, LRP2, SPP1, PIK3C2G, LRMDA, JUN, SEMA3C, SLC2A9, TMSB4X, MAGI2, FRAS1, HSP90B1, HSPA1A, PKHD1, ADGRF1, PRKG1, NXPH2, HSPA1B, PTGR1, B2M, ACTG1, PDE1C, HSP90AB1, KNG1, CACNA2D3, ATP6V0D2, ASAH1, CALCA, PRKAG2, PACRG, SNTG1, MAML2, RNPC3, CASR, TMEM52B, RCAN2, ZFP36, WFDC2, RPS6, UBB, RASD1, SAT1, ACAT1, NDRG1, ARG2, ELOVL5, EIF2AK3, SLC16A12, RPL13, CCSER1, IL18, ZNF165, LDLR, SLC17A1, KAZN, SLPI, RPL3, EGR1, SLC4A7, TCIM, CUBN, MYL12B, GLIS3

Column: 41467_2019_10861_MOESM11_ESM.xlsx-Supplementary_Data_9-Unnamed_12
Caption: expression progressing between the different nephron segments (Fig. 3a, Supplementary Figs. 7−8, Supplementary Data **9**)  Supplementary Data 9
Genes (177): UMOD, SLC13A3, BMPR1B, HS6ST2, SOD1, IGFBP7, RPL15, PCDH9, RPS14, FYB2, MECOM, SLC13A1, FMN2, PEBP1, ACSM2B, NTNG1, EMP1, WFDC2, NOX4, GLYAT, RPL7A, PTPRQ, TCIM, VMP1, SLC34A2, KCNIP4, RHEX, SLC12A1, BTG1, H3-3B, ITM2B, SRP14, EIF1, AQP2, SLC2A9, SLPI, RPS18, NHS, SLC5A12, RPLP0, CRYAB, BTG2, SLC17A1, RPL13A, RPL11, ENO1, SERPINA1, RPS5, NPHS1, GADD45B, RANBP3L, SCN2A, FXYD4, NPAS3, ST6GALNAC3, WNK1, RPS2, EGF, SLC38A1, TOX, PLCE1, RPL10, CCSER1, PODXL, PDE4D, RPS16, CADPS2, LDHA, RPS4X, KNG1, FTH1, DPYS, RPS19, CD59, ADAMTS1, RPL13, ST6GAL1, GAPDH, FTL, RACK1, LDHB, MYL12B, SLC4A7, MAGI2, PAPPA, NCKAP5, TPT1, TSPAN1, SLC12A3, TRPM3, ZNF804B, HSD11B2, NPHS2, CLIC5, ESRRG, RPS3A, SOD2, UBB, DPP6, PLG, CD9, PLCB1, NR3C2, GATA3, GSTP1, S100A6, RPS8, SPP1, MT2A, HSP90AA1, LRP2, PTGER1, AQP3, ACSM2A, ADAMTS19, GOLM1, TIMP1, RPL19, CACNA2D3, RPL7, TNFSF10, CD44, TMEM52B, KRT19, TGM2, IFITM3, RALBP1, MME, HNRNPA2B1, KRT18, PRKD1, NFASC, ITGB6, TMSB4X, GPC5, HSPD1, ACTG1, SLC16A12, PRDX1, S100A10, RPS6, RPLP1, MYL6, EFNA5, RPS27A, RPL10A, HSP90AB1, GP2, AFM, PPP1R1A, SLC16A9, ATP1A1, SIM2, EEF1A1, CIB1, ITGA2, RPS23, ERBB4, TINAG, RPL3, ARL15, PIK3C2G, CUBN, FGF1, CASR, PTPRO, SLC8A1, SORCS1, CD24, CALB1, RHOBTB1, SERPINA5, ID1, PRKG1, PLA2R1, SAT1, B2M

Column: 41467_2019_10861_MOESM11_ESM.xlsx-Supplementary_Data_9-Unnamed_18
Caption: expression progressing between the different nephron segments (Fig. 3a, Supplementary Figs. 7−8, Supplementary Data **9**)  Supplementary Data 9
Genes (104): EMP1, H3-3B, SLC16A9, RPL7, CASR, RPL10, RPS4X, GAPDH, KCNIP4, SLC13A3, EEF1A1, RPS16, ALDOB, IFITM3, MME, EGF, RPL13, UMOD, HSP90AA1, MECOM, PCDH9, RPS5, KRT18, RPS19, RANBP3L, ACSM2B, RPS27A, SAT1, LRP2, TPT1, RPL3, CD24, SLC8A1, ENO1, PDE4D, SERPINA1, S100A6, CRYAB, RPLP1, TIMP1, TCIM, FHIT, SORCS1, TACSTD2, TINAG, TMEM52B, CACNA2D3, CD59, RACK1, DPYS, CPE, RASD1, TGM2, RPS18, RPS2, MT2A, ERBB4, ITGB6, RPS6, SLC12A1, CUBN, B2M, SLC13A1, SLC5A12, SLC2A9, LDHA, SLPI, PFKFB3, TRPM3, RPLP0, FTH1, GP2, S100A10, IGFBP7, SLC4A7, PLCL1, ATP1B1, SLC4A4, WFDC2, CCSER1, CIB1, TXNIP, ATP1A1, GSTP1, ACSM2A, RPL19, WNK1, EFNA5, SPP1, GPC5, PDE1A, SOD2, SCN2A, RPL13A, ACTG1, PLG, ADAMTS1, AFM, CLCNKB, PLCB1, KNG1, SLC17A1, ESRRG, SLC12A3

Column: 41467_2019_10861_MOESM9_ESM.xlsx-Supplementary_Data_7-Unnamed_1
Caption: RNA-seq expression estimates in generating an adult human kidney cell-type molecular atlas, data from 2**7**  Supplementary Data 7
Genes (1891): ARHGEF26, RPL19, LRMDA, KLHDC8A, KIAA1671, SLC43A2, BRD4, PLXNB1, EIF1, PHACTR4, ATP5PF, FMN2, TM4SF1, CDK14, SIPA1L1, CNP, KIRREL1, PTPN14, SPATA22, DAPK2, RDH10, TPR, CDKAL1, FBXL17, TRABD2B, NHS, TCF12, FGGY, TRPM7, ARIH1, ALDH1A2, ADGRV1, CRADD, EEF2, LPGAT1, PRR16, ABAT, SAFB2, TOX, GAS2, YWHAZ, ZEB2, TPCN1, RPS27A, DHRS7, NTN4, CHCHD10, PRPF40A, HSP90B1, PLCG2, WDR72, CLSTN2, YTHDC1, RPL8, ADAMTS6, PLAAT4, ANXA4, ENOX1, UXS1, OPTN, CALCA, TGFBR2, ANXA11, RPL13, STK32B, CSMD1, CLIC5, ENPP6, DGKB, PSMA7, MGP, RFX3, TXNIP, KIF5B, EID1, ERMP1, AHI1, CAT, TPM4, DPYS, GOT1, ERBB4, SLC22A11, MGST3, UQCRQ, RPL6, IQGAP2, ZFAND3, RERE, FKBP5, TMSB4X, PPIB, RNF150, NEK1, LAPTM4A, NCKAP5, DLGAP1, HNRNPA2B1, ME3, AQP1, PRKN, ARHGAP28, RAB11FIP3, PPP2R5E, PLEKHA2, INSIG1, PTPN4, PALLD, MBD5, TRHDE, SOD1, CACNA1C, USP53, KIF13B, PCDH15, TBX2, CD44, TRPS1, NFASC, ATP6V1H, STPG2, ICA1, NEGR1, UBXN4, TPM1, RBM6, RPL23, TANC1, SLC12A1, GOLM1, MGST1, AK9, TMTC1, ERP27, PLOD2, NUFIP2, RPL24, COBL, SASH1, OSBPL1A, SUCLG1, PRDX6, RPS19, PRXL2A, PRKX, TIMP3, ATP5F1A, NFAT5, AGXT2, ARHGEF12, PIK3C2G, TMF1, CDR2, PUM3, KCTD16, MGLL, ARID1B, RYR3, SDC1, PLEKHA1, ZNF91, SLC38A2, TERF2IP, HLA-DRA, IFRD1, PPP1R21, TMEM51, CSDE1, YAP1, FHIP1A, PLEKHA6, AKAP12, AK4, IQGAP1, HINT1, NDRG1, SLC8A1, TMT1A, SKIL, HSPA4L, TRPM6, CD81, MMP7, OCIAD1, PABPC1, AGPAT3, KIAA1958, RAP1B, A2M, TINAG, PSME1, SORCS1, CACNA2D1, LDHA, AUTS2, FAM107B, ZNF462, SPPL2A, CHD1, YWHAB, DNAH5, DPP10, CHD2, AOX1, NPNT, IER3, GDF15, GULP1, CSGALNACT1, DNM1, TGM2, SNTB1, TBC1D14, RPS11, PLCH1, PDE8A, CEACAM1, TRA2B, RNF152, TMTC2, NAP1L1, CCDC198, BCOR, VTI1A, HLA-E, CACNA1D, SOX5, PNISR, SF3B1, RPL10A, PKM, LARP1, IL18R1, ASPA, NOSTRIN, LRP2, RAD51B, SNX13, PRKCE, FAU, UNC13B, POR, PDS5B, CLINT1, ARHGEF7, CREBBP, FAT1, VAPA, PON2, PDIA3, DPH6, RPS13, USP25, SCAPER, KIF26B, SP100, GNAI1, PTEN, GTF2IRD1, PAPPA, RPS29, TEAD1, TNC, ADGRF1, CIB1, UQCRH, LHFPL6, FOXI1, SLC16A7, CD163, AFF1, CLASP1, PRICKLE2, KLHL3, SLC22A6, LDLR, SERPINA1, RPS4X, CBR1, CDC42BPA, USP2, BNIP3L, TCEA3, FER, DNASE1, IL1R1, NCOA2, SLC4A9, FOSB, SCP2, HSP90AA1, PTPRO, ELF3, KAZN, EBNA1BP2, NLGN1, SFRP1, HERC1, OTUD7A, SMYD3, PLG, FKBP2, SOX6, FRAS1, UPP1, NPC2, SHROOM4, TNFRSF10B, DDX5, ITCH, MRFAP1, RASGEF1B, LRFN2, HMGCS1, GNGT2, MPP7, ADAM10, NRXN3, PHF14, HS6ST2, NFE2L1, ARL15, GRIN2B, COL4A3, ZNF292, NES, EYA2, SLC22A2, PDE7A, PDZD2, CUX1, STK3, ATP5MC2, TIMM23B, GPM6A, FAM135A, SPOCK2, NEBL, RAC1, SHOC1, SYN3, IL6ST, TM9SF3, NAV2, SLCO3A1, TSHZ2, PECAM1, HADHA, NDUFA5, GPC5, MTR, CDH6, KCNT2, RHCG, TMEM72, ATP1B1, PIP5K1A, CNTN4, CTSB, DPYD, ST6GALNAC3, EIF5, BMPR1B, ZC3H15, ASCC3, RPLP1, CDH16, UBB, PDIA6, SERBP1, ATP5PD, MEF2C, THSD7A, HIBCH, PARP14, MYO6, KIF13A, ECHDC2, RRH, SRGN, PIP5K1B, ADAMTSL3, ITGA11, PCK1, FAF1, SLC4A7, LINGO1, DMRT2, CD164, RACK1, EEA1, MARCHF1, IL1RAPL2, ABLIM2, SLC16A9, SLC3A1, NSMF, MAST4, VCL, DHRS3, PATJ, CCND3, ANKRD26, ZC4H2, ACADVL, USH1C, RHOBTB3, CD74, PPP1R1A, GCC2, ASPSCR1, REEP5, HSP90AB1, MYLK, AKT3, PRUNE2, PFDN5, LMO7, AHNAK, WWC2, SNTG1, COL27A1, ZBTB38, SAMD5, RTN4, MAPK10, MAN1A1, UBC, RALYL, ASAP1, PCSK5, MKLN1, CA10, PPP6R2, TSPAN8, IMMT, PRKCA, NR3C2, IL1RAPL1, TGFBR3, TPST1, WWC1, HSPD1, SLC22A7, THY1, RPS18, DCDC2, MCAM, ARF1, CTTNBP2, RBFOX1, SLC16A5, SBF2, PPIA, TBC1D4, SEMA3A, GPC3, SAMD4A, KANK1, CACNB4, RPL41, P4HA1, CHCHD2, ATP5MG, MYO1B, CST3, DACH1, RIMS2, CD63, CDK6, NIPBL, GADD45B, SLC39A11, UGCG, LAMTOR5, ARPC2, NTRK2, HIVEP2, ZNF804B, DICER1, SUGCT, LUC7L3, CREB5, SNX10, NELL1, KCNAB1, HSPA5, TBC1D5, UQCRC2, DDIT3, NCOA1, MAML2, MID1, ULK4, SKP1, ST3GAL6, FOXP1, PPP3CA, DIP2C, ITGB6, RUFY3, YBX3, SLC7A8, SCD5, HECTD1, SPIRE1, PACRG, CXXC5, CAPN2, GBP2, SLC19A2, ITSN1, CPEB4, SLC25A5, NFE2L2, MAOB, SLIT3, SMARCC1, SDC4, ATP9B, PGK1, ARHGAP15, CLU, ZBTB16, TBCA, FREM1, ARHGEF3, SDCBP, SH3D19, TNS3, CSMD2, ABI3BP, ARHGAP29, CDC14A, PLEKHA5, LMNA, PCNX4, KRT19, EGF, BTF3, SLC60A2, PPARGC1A, UGT8, TNFSF10, DAB1, SMS, ANKRD36, CADM1, KIF21A, PTGR1, EPS8, SERPING1, EFHD1, TMEM63A, MT1G, UBN1, MCU, CNTNAP2, FNBP1L, ASAP2, FHOD3, SLC2A9, GLIS3, STX8, ATP5F1B, SRGAP1, SPAG9, SNED1, KIF12, ADAMTS1, ZMYND8, SMARCA5, GLCCI1, TNIK, CELF2, TOX3, PREX2, GLIS1, IFT38, CLCN5, PCCA, NFIB, PTPRG, AQP2, ASPH, CPNE8, GPC6, DYNC2I1, DEPTOR, MED13L, SPTBN1, UNC5CL, UPF3B, FAM110B, TMEM232, DYRK1A, CD93, VCAM1, DAAM2, RETREG1, ATP1A1, WDFY2, DENND1A, ATP5MC3, BDP1, BRD10, INPP4B, WNK4, RALGAPA1, HLA-C, AOPEP, RPL5, TTC23L, GRAMD2B, FSIP1, EXPH5, EIF3K, ATP2A2, GALNT14, PAN3, ATP5F1C, ELL2, SULF1, ATXN7L1, VPS13B, AQP3, FUBP1, EGR1, RAN, CEBPD, PCDH9, ADIRF, SORT1, SCIN, FOXO1, NFKBIZ, PDLIM5, SLC26A7, SYNE2, CDH13, ARGLU1, PAPPA2, SORBS1, RAPGEF4, ATP11A, GSTP1, DNAJC19, EXOC6, FAM227B, PNRC1, ASXL1, MOGAT1, CNBP, PPFIBP1, ACSS3, ADGRL2, SLC17A1, EPB41L3, MARK2, RALBP1, MSRB3, PKP4, FYN, MCL1, PROX1, EMP1, HS6ST3, ROCK1, GON4L, IGF2BP2, RPS3, ADAMTS17, TFPI2, HSPA8, PLXDC2, KIDINS220, HOOK2, KAT6B, FXR2, FGFR3, ARID5B, RPS21, RBPMS, GOLGA4, ACAT1, URGCP, PITPNC1, PLCL2, CDON, UMOD, COX4I1, COBLL1, PIAS1, HSD11B2, COX7C, NR4A1, JUNB, UBE4B, MPPED2, SLK, SAT1, SPAG16, KIFC3, RPS20, BBS9, TMEM214, WSB1, PLPP3, WWP1, CCDC149, RANBP3L, DGKH, ID1, IFITM2, ACSL4, TFPI, TMEM37, SLC25A4, THRB, EZR, CALCR, CCT3, TBL1X, BHMT, AHCYL2, PALMD, PTK2, FXYD4, FNIP2, GABARAPL1, ENPEP, NDUFV1, LRBA, RBM39, ITGB5, CLNK, DYNLT1, ITM2C, NCOA7, AFM, ATP6V0D2, IQCJ-SCHIP1, LDHB, KMT2C, TCF25, TRIO, KCTD1, SLCO2A1, FGF13, LRP10, ADAMTSL1, PCOLCE2, PKHD1, PCDH7, PTMS, MMP15, SYTL2, IL36B, ACACB, GPHN, DOCK8, UGT2B7, MLLT3, RGL3, SPIDR, LAMA2, LSAMP, SGK2, EIF4G2, FLNB, ANKRD11, PPP1R16B, RORA, SPARC, FHIT, GAB1, ACSL1, SPOCK1, ABTB2, SSR4, ITGA8, MYH9, ADAMTS9, KIF1B, GRID2, RBM47, RAPH1, GNAS, PRKD1, NDUFS6, COA3, CAST, HECW1, PAPOLA, PAFAH1B1, PDE4D, SREK1, NCOR1, CEP112, ALDOB, EPB41L2, COX5A, SPEF2, RABGAP1L, CTNNA3, CLTA, LIMA1, MTUS1, PIP4K2A, SKAP2, SEMA6A, CAMK2D, ZDHHC14, CHD6, TOP1, CRIM1, MYO1E, MBOAT2, PBX1, SAMD12, SLC5A12, OSMR, LITAF, PIBF1, MACC1, ATXN1, CLDN10, DNAJA1, KCTD12, DHTKD1, RPL37A, RBBP8, ARL6IP5, ARHGAP18, SLC12A3, XPC, UBE2E2, SORL1, YBX1, TNRC6B, CXCL14, ATP6V0B, ANKS1B, UQCRC1, DOCK5, SCN2A, BNC2, ANXA2, ODC1, PAX8, OSBPL10, PPP2R3A, TMEM176A, PTTG1IP, CYTH1, MYH11, STARD13, SDCCAG8, LDLRAD4, CLDN5, CIRBP, POSTN, EXT1, WIPF1, FUCA1, SVIL, AKR1B1, FARP1, WLS, PRPF38B, HECW2, MAPK8, RPL14, RALGPS2, CCDC178, ARB2A, ABCC2, GSPT1, RHOBTB1, TENT5A, CR1, SORBS2, ARG2, BICDL1, LRRK2, FN1, BICD1, RNF212B, DRD3, SEC14L1, DNASE1L3, ITGA6, SHROOM3, SRSF11, FNDC3A, COL4A4, EPB41L5, ERICH1, TCIM, RPL35A, BACE2, WFDC2, MAML3, NUDT4, PAM, IDI1, VAV3, PLA2R1, ANXA5, BAZ2B, GATA3, S100A11, ATP5IF1, ANPEP, GAPDH, ALPK2, PLSCR1, MYO9A, ASAH1, SLC4A4, NFKBIA, TMSB10, KTN1, IL18, ZMAT1, RPS5, DCC, EEF1D, GRIP1, FRMD4A, APLP2, KANSL1, ALS2CL, ZNF708, RPS24, PIEZO2, CAB39, KMT2E, ALDH1A1, PIK3C2A, S100A6, GATM, ASTN2, GHITM, KIAA1217, ITPR2, CYS1, NRG1, OBSL1, NRDC, PLEKHH2, NUCKS1, COL12A1, CRIP2, TMEM101, PEBP1, GPX1, MACF1, PFKL, ZNRF3, TSPAN1, ANKS1A, PDE1C, SIPA1L3, TNRC6A, TNS1, ZDHHC3, ATP10A, CACNA2D3, SERPINE2, NPC1, PLCB4, MET, IMPA2, TLN2, EHF, HNRNPC, ADGRL4, TAOK1, ACTA2, MYL12B, ANKRD12, DBI, RAPGEF3, FLT1, TENM3, SSBP2, PFKFB3, PARD3B, TSC22D1, SRPK2, MPC1, DNAH14, ARHGAP24, GCNT2, SLC36A2, RAI14, CYSTM1, RPS14, ZDHHC6, AFMID, PRDX3, PTGER3, DYNC2H1, BICC1, LRRC4C, DIAPH1, LRRFIP1, TRIM2, AGBL4, PCLO, NTRK3, ATP6V1A, ITGB1, CD46, BACH1, PDE7B, C11orf65, TSC22D2, COX7B, KIAA1328, CPM, CRY1, KRT18, MAGI1, PTPRK, RPL35, CANX, OXCT1, PGPEP1, PLCB1, ERC1, PRDM16, SETBP1, SLC16A10, GOLIM4, NUPR1, ITGA2, ANKRD10, MAL2, TRAK1, ERRFI1, APBB2, PTPN13, RASD1, PRSS51, BTG1, PPP1R12B, CCDC186, SKAP1, ARHGAP10, PCM1, MAP3K13, HSPA2, AIF1L, PDGFRB, NEDD9, WIPF3, C6orf62, KCNJ15, AGT, AKAP9, WDR19, SGIP1, RPL30, MTCH1, ELF2, COMMD10, PLCL1, CHD9, WWOX, ZNF704, TNRC6C, ABLIM1, HIPK2, SEPTIN7, CIAO2B, VPS13A, SLC26A4, RPL10, TRA2A, DGKI, ATP5PB, ZNF518A, RPS6, RPS16, SRRM2, UPP2, LLGL2, SNX3, LCOR, SOD2, HADHB, PRRC2C, CRYBG3, RPL27, COX6C, ARHGAP26, LUC7L, UTRN, GALM, CUBN, SH3BP5, CFAP46, CLCNKA, THSD4, FAM13A, ZFHX3, ZEB1, MYH10, PTPN3, FRMD4B, HDAC8, BTG2, REV3L, ATM, SERF2, HOOK1, ZBTB20, DST, EBF1, KNG1, TMEM213, MGAT4C, PPP1R12A, DDX17, COX6B1, CALD1, ID2, RPS15, GALNT18, CFI, VMP1, RPL13A, PTPN11, RPS7, SH3RF1, PALS1, TAX1BP1, THOC2, ATP5MC1, PHACTR1, DLG1, CYB5A, PDE1A, LRP1B, TACC1, GOLGB1, B2M, TUFM, SYNPO2, CUTA, DOCK4, WDR13, ZC3H6, MAP4K3, CRYAB, CPT1A, CYP3A5, CCDC91, DCN, FTL, MAP3K14, CCSER1, AUH, RPL15, NKTR, FLNA, GPBP1, CCDC191, BACH2, SMARCA2, ASS1, COL4A1, HPSE2, ANAPC16, DGKG, TENM2, KLHL29, NAMPT, TMEM123, SLC38A1, ACSS1, GNA14, PNPLA8, PSD3, NT5C2, EPHA8, ZC3H11A, RAB7A, ELMO1, NALF1, PTPRD, ADAMTS19, GPRC5C, SEMA3C, RIN2, ZNF385D, SGPP1, DNAJC11, FGB, MIB1, RALGAPA2, PTPRB, SLC34A2, FAM171A1, GAS6, SLC27A2, APP, CPE, TKT, SHISA6, UBE2D3, IGFBP7, MAGI2, EPB41L4A, PAMR1, ARHGAP6, PSMB1, KCNK5, ACTG1, ESYT2, VEPH1, TAGLN, ATP1B3, CNKSR3, ASH1L, TPI1, EDF1, RRBP1, SQSTM1, BRAF, PHF21A, RPLP0, SEMA5A, MT2A, AIG1, NPHS1, ATP5F1E, KCNQ1, ZC3H13, NQO2, ADK, EDIL3, GUK1, DOCK1, NLK, KANSL1L, ST6GAL1, ROBO1, SLPI, MBNL1, SDK1, OPHN1, FCHSD2, PTH1R, DENND1B, GAREM1, STAT1, CTDSPL, MECOM, FDFT1, JAK1, HSPB1, PTPRJ, NR6A1, EPHX2, ALDH6A1, LYPLAL1, CD59, USP24, HIPK3, TBCK, H2AC6, LMAN1, SLC60A1, PPM1L, ACTR2, NPAS3, STOM, SRRT, DUSP6, CYC1, CPEB3, FOXP2, NPHS2, FYB2, ISCU, SELENBP1, SLIT2, ZFC3H1, SMG6, AFDN, PDHX, HLA-DRB1, SRSF5, CCAR1, AAK1, CFH, DNAJC1, ACSM2B, MSI2, FOS, RCAN2, CCN1, ATF3, ITPR1, TJP1, COL25A1, IDH2, CLCNKB, DNAH2, MYL6, PCED1B, MT1E, MYRIP, ZNF614, BABAM2, WDFY3, TFCP2L1, PRODH2, STIM2, IL7R, ANKIB1, BCAS3, MYO10, UGGT2, PSAP, USP8, PIGL, CADPS2, KLF6, SSH2, CCT6A, TENM4, GRB10, NUCLEOLIN, FBXL7, PODXL, PARD3, BRD9, PDK4, FOXO3, NDUFB2, MSRA, IGFBP5, SEPTIN11, CFDP1, NBEA, NACA, RPL4, TFDP2, HERPUD1, TOP2B, SPTLC3, ZSWIM6, TACSTD2, KIAA1549, ADD1, CDKN1C, PPP1R9A, INSR, MAPT, EMCN, TGFBR1, GLYAT, COL18A1, HSPA4, LGALS3, LIN52, H3-3B, SPPL3, ZNF804A, NXPH2, CD2AP, RPL7, FCHO2, HNRNPR, CNNM2, PDZK1IP1, GBE1, RBM25, SPP1, MYL12A, PCMTD1, CNDP2, NAALADL2, TRPM3, CCNL1, LARGE1, GPX4, WNK1, AGAP1, FAAH2, KLF12, DLG2, RPL11, EHBP1, RNF115, ESRRG, MSMO1, PLPP1, SLC17A3, DZIP1, KCNJ1, SCAF8, NOS1AP, CNTN1, PLEKHA7, ABCA10, ITM2B, TMPRSS2, PCSK6, NDUFA1, TAF1D, PTBP3, CTNNA1, SPARCL1, CLIC4, ACTN4, VWA8, VEGFA, UPF2, ATP6AP2, RPL7A, EIF4G3, SLC16A12, EPCAM, TMEM178B, SREBF2, DYNLT3, UPB1, CALM1, EEF1A1, SIK3, ATP6V0A4, MACROD2, PCBP1, RPL32, EPRS1, LAMB1, ARPC1B, ACSM3, RASSF8, CWF19L2, GADD45A, HSPA9, PPA1, RBMS1, L3MBTL4, FRY, PLCE1, GPX3, ALDOA, COX5B, NTNG1, KCNJ16, TPT1, TBC1D1, ITGB8, RPL34, SERPINA5, IGF1R, PTH2R, TOP6BL, TMEM245, RPL12, KSR2, JTB, QKI, ACIN1, SLC25A39, SPTBN2, EML4, RPL18, VDR, PTPRM, STOX2, EIF5B, SARAF, GLRX, BTBD9, PAX2, SYNE1, SELENOW, MNS1, HTRA1, SLC4A1, DMD, RPS8, GRAMD1B, P3H2, SCMH1, MDH1, UBR3, JMJD1C, RAPGEF5, ATP6V1C2, BAZ1B, EXOC4, NDUFS1, ACMSD, C9orf85, ZFP36, CA2, KCTD8, CLMN, SIM2, CYP24A1, TCF4, ABCA5, UBE2H, CPQ, CYP2R1, CD24, OXR1, CCDC148, RHEX, IVNS1ABP, KCNIP4, RPS2, TIMP1, PLAT, JUN, PRKAG2, FGA, MMRN1, UQCR10, AK3, AKAP6, INTS12, MDN1, RPS27, BAZ2A, DOK6, SCNN1A, ZHX3, ENO1, ZFP36L1, DEFB1, HIVEP3, KITLG, ROCK2, HIF1A, ETV6, RPL9, ZNF770, CKB, HNRNPU, GMDS, CLDN1, NDUFB10, MAGED1, SNX29, AP3D1, SLC25A3, CALB1, STAP1, CNN3, KDM2A, C12orf75, PRKAR1A, EEF1B2, CCNI, LGR4, RERG, SLC7A7, GCLC, FGD4, ARMH4, HSPH1, IMMP2L, ENPP2, RARRES2, ESRRB, ARSJ, HLA-B, N4BP2L2, TMBIM6, CPD, SLC22A12, ENG, PGCKA1, TXNRD1, PAQR5, HNRNPDL, MAP1LC3B, MEF2A, ETS1, PRKRIP1, ZFPM2, S100A10, PGGHG, PDE10A, CERS6, HMGB1, KMT2B, CBLB, HNRNPM, CAVIN2, CYFIP2, NNT, BCL6, TOB2, NUMB, ZFAND5, GNAQ, TRAPPC9, GALNT17, ROBO2, PIK3R1, HACD3, MCTP1, RPS9, MPC2, RSRP1, GRB14, PLPPR1, NRG3, ACSM2A, RHOA, KRT7, PTGES3, ZFP36L2, ADD3, PDXK, MEIS2, PHTF2, PRDX5, DEK, SRSF3, RDX, METAP2, UACA, CHRM3, CTSH, JADE1, SPATS2L, KLF7, ITGAV, VIM, GLS, ENOSF1, TANC2, PHF20, UNC5C, RPL27A, SCCPDH, BMPR2, AKR1C1, BKGD, TPD52, EPS8L2, H1-0, RPSA, PTPRC, ATP6V1G1, CSPP1, RPS25, ADGRG1, TEK, CRYL1, LPP, EGFL7, STAT3, KIT, SRP14, NEK7, PEAK1, CA8, LENG8, STXBP4, LIMCH1, MAL, FRMD3, RPL31, ANK1, CMYA5, SLC47A1, NEK10, COL4A5, CASR, NOX4, DEPP1, AGTR1, PPARA, TET2, CCN2, CLIP1, PDE3A, IGFBP3, CTSL, NFIX, RASAL2, UBA52, MYO3B, TNFRSF11B, MLF1, SEC62, BAG1, SMIM24, EIF2AK3, SLC44A1, OGA, RNPC3, TLL1, PRSS8, DOCK9, RTN3, THBS1, C7, DNAJB1, PDZRN4, HSBP1, SRGAP2C, BCKDHB, ELOVL5, ARHGAP5, ANK3, PPARG, DSTN, MIOX, DACH2, AKAP13, CAMKMT, WWTR1, ACSF2, DLC1, RGN, RANBP2, RASSF4, RAP1GAP, UQCRFS1, RPS3A, CACNB2, BCL2, PARP10, DPY19L2, PRDX1, LDB2, PDHA1, TMEM117, GPAT3, ADGRF5, LRCH1, MITF, NBEAL1, FGF1, EPAS1, ATP5ME, XRCC5, SLC28A1, RNF19A, SEMA4D, HIBADH, NARS1, ADAMTS8, DNM2, AFF4, TEX36, MGAT5, RNF220, CMC2, TMEM59, P4HB, SERPINF2, EFNA5, SULT1C2, PLAU, MAGI3, EIF4A2, RPL38, SRGAP2, COL4A2, ERBIN, CREM, NPM1, FMNL2, TMEM52B, SLC1A1, TGOLN2, HSPA1A, RPS12, TSPAN33, SLC13A3, CGNL1, COX7A2, GABBR2, SLC13A1, RPL3, SLC35F3, TTC28, ARHGEF28, SUMF1, RPS28, CMBL, SIK2, BRWD1, HLA-A, RNF213, DUSP1, PHLDB2, AFF3, MYO1D, LRRC2, NRP1, DNAAF9, CLTC, BEX3, PICALM, COXFA4, TAF7, NDUFB9, SHANK3, FNDC3B, CA12, ATP6V0E1, TPM3, ARID4A, ADGRL3, KRT8, RPLP2, AGMO, GHR, DSP, NRCAM, CAMK4, AFG3L2, SHANK2, ARFGAP3, SLC25A25, C19orf12, ABCC4, DPP6, KALRN, GSTM3, MOB1B, SDHA, UQCRB, ENTREP2, PAWR, ANK2, RPL37, EXOC6B, HSPA1B, ZNF165, RGS6, G0S2, MLXIPL, HPN, LIFR, PTMA, RAPGEF2, FTH1, CUL5, PTPRQ, RPL21, ARHGAP42, DIP2B, RUNX1, NFIA, MEIS1, IFITM3, MME, NSUN6, APOL6, FMN1, NEDD4L, OSBPL3, CD9, PACS1, SLC26A3, MTSS1, KLHL13, CYCS, PRLR, STK24, CPVL, PRKG1, RPS17, RPS23, RBMS3, MAOA, HIP1, VPS13C, NFIC, LAPTM4B, MAP3K5, DUSP23, HNRNPA3, ITGA1
